Gene lists read by software from the paper's tables and supplementary files (Rummagene). Names were converted to human gene symbols, whatever the organism studied; row order is not kept.

Genes (5): FGF10, PAX9, FGF13, FGF3, MSX1
Column: 40510_2020_Article_309.nxml--Gene
Caption: Eight genetic polymorphisms, located in intronic regions, were assessed: MSX**1**  Studied genetic polymorphismsMSX1PAX9TGFaFGF3FGF10FGF13

Paper: PMC7131971
